Paper: PMC7285612
Gene lists read by software from the paper's tables and supplementary files (Rummagene). Names were converted to human gene symbols, whatever the organism studied; row order is not kept.

Column: 41927_2020_125_MOESM2_ESM.xlsx-PM-Unnamed_6
Caption: Overall, 1**2**  Additional file 2 Significant RNA sequencing differential expression in polymyositis, dermatomyositis and inclusion body myositis patients versus controls PM Polymyositis, DM Dermatomyositis, IBM Inclusion body myositis, Anti-Jo1 Subset of PM and DM with anti-Jo1 autoantibodies Data generated by DESeq2 analysis of RNA sequencing data from 7 PM, 7 DM, 5 IBM compared to 5 control whole blood samples. The table columns are gene ids, log2 fold change, standard error for log2 fold change (lfcSE), statistic value for the null hypothesis (stat), p-value, false discovery rate (padj), and gene name
Genes (100): GNG10, FBXO6, GBP1, FCGR1A, SOCS1, SMTNL1, STAT1, IFIT1, LIPM, CIMAP1B, LGSN, NXPH4, IFI44, C1QB, NRCAM, REC8, IGF2, UBE2L6, PLSCR1, PRRT4, RSAD2, CDH6, ANKRD22, LILRA4, IL18RAP, TP53I3, DRP2, SAMSN1, EPSTI1, ANLN, SERPINF1, ITGAD, NTNG2, RNASE3, RASGEF1A, BCL6, TMEM140, PLEKHA7, VPS9D1, MT2A, LTK, TNFAIP6, BATF2, IFIT3, SLC4A10, IL1R2, DDX60L, TGM5, LGALS4, OASL, IDI1, OPLAH, KCNJ15, CYP4F3, CMPK2, OAS3, PLD4, PLIN4, DNASE1L3, HELZ2, VWCE, EXOC3L1, ECHDC3, LHX1, TNFSF13B, SECTM1, CD248, SAMD9L, TRIM22, TMEM130, RFPL4A, SFRP5, AGMAT, NLRP6, LHFPL2, TOP1MT, PLEK2, CEACAM4, AIM2, HPD, F5, SULT1A2, IFITM1, IFI35, PARP9, CCNA1, DAAM2, HERC5, IFIT2, GK, ANXA3, ISG15, PACSIN1, ANGPTL6, STEAP4, ZNF418, NPIPA1, UPB1, EIF2AK2, MX1

Column: 41927_2020_125_MOESM2_ESM.xlsx-DM-Unnamed_6
Genes (48): MT2A, OAS3, SULT1A2, BATF2, NPTX1, HERC5, IFIT3, OTOF, PARP14, ISG15, TRIM22, IFI27, EPSTI1, SACK1A, OASL, OAS1, ANLN, IFI44, EXOC3L1, KLRC4-KLRK1, NALF2, IFI35, MX1, IFI6, DHX58, CCNA1, PER1, RAVER2, PLSCR1, IFIT1, HTRA4, IFIT2, CFH, AGRN, IFIH1, IFI44L, CMPK2, DDX60L, FLT4, SOCS1, TRIM5, CIMAP1B, ZCCHC2, OAS2, SAMD9L, LY6E, HELZ2, RSAD2

Column: 41927_2020_125_MOESM2_ESM.xlsx-IBM-Unnamed_6
Genes (19): NRCAM, HBG1, DSC3, GPRC5A, CD248, SULT1A2, YAP1, ESPN, CFTR, MAP6, PKP1, KLK5, EGFR, CLDN1, PER1, EFEMP1, KCNS1, AMOTL2, SOCS1

Column: 41927_2020_125_MOESM2_ESM.xlsx-Anti-Jo1-Unnamed_6
Genes (574): ADAM23, NUCB1, TGFA, CRISPLD2, CR1, ASPH, PHC2, SOFU1, RNF213, PXN, SECTM1, CD274, RHBDF2, TREM1, DRP2, IL23A, TMIGD3, WDFY3, KREMEN1, CA4, DDX60L, IL1RAP, SRGN, ELAPOR1, TIAM1, TTC24, ARL4A, ITGAX, DDIT4, ZNF396, NIBAN1, PARP9, FBXL16, BATF2, MX1, MYLIP, GPAT3, CMPK2, CLEC4E, STAT1, PLIN4, EEF2K, TCF4, TRIM22, RAB36, EXOC3L1, FBXO6, CFLAR, PRDM5, LTB4R, ADGRG3, CHD7, UPP1, NLRP6, MMP25, SBNO2, PHTF1, RASGEF1A, OAS3, C4B, FKBP5, SRBD1, RESF1, SOCS1, IFI27, BAZ2B, SPIB, KIF27, PSMB10, RBM47, FGD4, NUDT16, SLC16A3, PTPRJ, MCTP1, FLT4, AIM2, CARS2, BEST1, CCDC106, SORT1, PDK3, SIRPG, FOXQ1, NBEAL2, RABL2A, SSH2, ARHGEF17, ADAMTS2, YPEL3, TTC39C, VWCE, MCTP2, GLUL, ALOX5AP, C1RL, ATP8A2, LY9, PFKFB2, FAS, H2BC12, LILRB2, IL18R1, ITPKC, PEAK3, CCDC50, HECW2, ABHD5, NDRG2, SERPING1, CCNA1, DENND1A, PVALB, NLRC4, RNF175, ITGAM, LIMK2, DHX35, SMAP2, TNFSF13B, IRF9, CD27, IFI16, TMEM45A, TAP1, DOCK4, FCGR1A, AQP3, NABP1, MACIR, BRI3BP, GCA, CEACAM1, NKD1, FPR1, CPD, VAV2, HTATIP2, STX11, SHISA5, PRXL2A, CCR5, CSGALNACT2, RUFY4, GNG10, TDRD12, IRF1, SERPINF1, FURIN, ECHDC3, SFRP2, KLHL8, S100A9, NTNG2, PLXDC1, MDM2, AIRE, STAT2, LARGE2, OPLAH, RGS18, MT2A, G6PD, SAMSN1, ZCCHC2, ACTN1, PASK, GPR15, STK17B, ADCY4, FPR2, YOD1, PATJ, TLR6, RNF24, AGFG1, CYP4F3, SAP30, GAB2, ZNF438, TMEM140, RIPOR2, PLEKHA7, NXPH4, MAPK14, DHRS9, PREX1, LRG1, RERE, PSMB9, ZBTB16, TMCC3, DUSP1, LILRA6, CXCR4, PELI1, IFIT1, ITGB2, KRTAP10-6, CREB5, SEZ6L, FOXRED2, PGS1, ARG1, CSNK1A1L, ATG2A, KLF5, LAMP3, AGRN, F5, SERPINB1, IRS2, GADD45B, MBOAT2, IFI44, TNFRSF25, BTNL9, IL1R2, UBE2D1, ETV7, IL17RE, TSPYL2, TP53I3, GTPBP1, RASA4, MXD1, RAB33B, PPP1R3B, LILRA4, TRANK1, P2RX1, KCND1, SLC4A10, OTX1, FOS, ERLIN1, TSC22D3, IFNGR1, IFI35, ZNFX1, ZNF552, MORC4, RIGI, PLD4, MMP9, PML, CEBPD, HIF1A, MANSC1, IFIT5, EPSTI1, MX2, DNTT, IRF7, ATF7IP2, SLC7A10, SULT1B1, LY96, CNTNAP2, HERC5, TYMP, P2RY14, ATP7B, SLCO4C1, FOXC1, TRIM5, PMEPA1, CYREN, HDAC4, CDH6, PANX2, IFI6, AQP9, KCNE1, LHX1, BCL6, CREG1, MTMR8, DAAM2, KATNBL1, SCN5A, KCNJ2, SPTLC2, IGFBP3, CREBRF, DHX58, MEGF9, SCMH1, AVIL, KCNJ15, CROCC2, TMA16, LTBP2, STEAP4, IFITM1, PYCR3, XCL1, CD28, DAB1, ANXA3, STAT3, BTNL8, LIPM, IFITM3, GRINA, CHPT1, BEST3, TNFAIP3, CFAP58, PACSIN1, ARL14EP, RBCK1, POLR1C, TRAP1, AREG, CEACAM6, EIF2AK2, ISG15, ZBP1, WDR27, C1QB, NT5DC4, LGALS9, ATXN1, SLC22A4, PADI4, TLE3, CLMB, ACSL4, BMX, GPER1, ASPRV1, NHLRC1, CIMAP1B, KCNH4, DNAH17, RSAD2, SPP1, SNED1, CD200R1, EPAS1, SLC8A1, H2BC18, CCDC71L, TRIM6, IRAK3, SFRP5, CLIC6, FHDC1, CPEB4, FLT1, PID1, FCAR, TSKS, HMGB2, ZNF17, OASL, LPCAT2, ITPRIP, TLR5, KCNK7, IFIT3, KIAA0319, GBP2, CXCR6, VNN1, TMEM130, SLC37A3, ZNF418, FAM170B, DKK3, ZNF568, EPPK1, PLSCR1, C3AR1, RALB, PRRT4, IL18RAP, ROPN1L, CLEC7A, PARM1, PHF21A, SULT1A2, LRRK2, ACSL1, TRAFD1, PSTPIP2, E2F3, CXCL16, GBP6, NMT2, COL6A1, KLHL2, GYG1, DRC11, GSN, N4BP3, PLEK2, SMCHD1, DYSF, UPB1, ITM2C, P3H3, DHRS12, LTK, AZU1, SRGAP1, AP5B1, SEMA3C, GRB10, LTBP3, IFIH1, LRRN1, NFKBIA, H4C8, SAMD9L, DGAT2, IL1R1, UNC93B1, KIAA0040, CCND3, GK, PRKD2, AFF2, GBP4, IGF2, RNF144B, FAM8A1, CD79B, CDHR1, APOBR, ZBED2, DTX3L, SIPA1L2, LILRA5, SLA, TLR2, ZNF117, TRIM25, FYB1, CNTNAP1, ADARB1, TDP1, ALPK1, NAPA, JDP2, B4GALT5, SP110, PER1, TJP3, CARD6, ANO9, PARP14, ABHD1, NELL2, ADK, TIMP2, ITGAD, ICAM1, FNDC3B, S100A8, H2BC5, IFT56, HPD, DENND11, ZNF395, VCPIP1, NAMPT, ICOS, CHMP5, CDO1, NEDD9, TNFAIP6, ORC5, CEACAM4, LHFPL2, RAVER2, ABCG1, VPS9D1, SRPK1, UBE2L6, CD1C, IL24, SPATA2L, TLR4, CCR4, MTERF4, ZC3H3, TGM5, S100A12, GBP1, B3GALNT2, LMTK2, ZNF329, MAOA, GOLGA8B, GADD45A, NBN, TUT7, ASAP1, IDI1, HGF, TMEM156, APOL2, DRC8, REC8, SH3RF3, APOL1, SLC26A8, BST1, ACE, APBA1, RAB27A, ALOX15B, ZYX, SMTNL1, PRSS35, HROB, DNASE1L3, SLC1A3, GZMK, FCER1A, OLAH, RORC, MAP2K6, LIPN, FRMD3, PADI2, S1PR1, TAF8, VSIR, PLB1, PLXNC1, APOBEC3A, SP100, LOXHD1, HAL, MBOAT7, ANKRD22, ID3, MVP, GBP5, GBA1, CXCR3, RNF13, HELZ2, CGAS, CHST15, SLAMF1, APOL6, CDK14, ZNF827, ABCA1, IFI44L, WIPI1, TRIM21, SGPP2, SLC36A1, CDA, SAMD9, CD40LG, HLX, HK3, WNT10A, GPR183, ISL2, IFIT2, TRPV5, CD83, SOD2, CD180, FRMD4B, HEMK2, RNASE3

Column: 41927_2020_125_MOESM5_ESM.xlsx-IBM-Unnamed_4
Caption: < − 2 significant for predicted activation or inhibition, respectively (Fig. 2, Additional file **5**)  Additional file 5 Canonical Pathways with an enrichment of significantly differentially expressed genes in idiopathic inflammatory myopathy patients PM Polymyositis, DM Dermatomyositis, IBM Inclusion body myositis, Anti-Jo1 Subset of PM and DM with anti-Jo1 autoantibodies QIAGEN’s Ingenuity Pathway Analysis (IPA) ‘Canonical Pathways’ analysis was performed on differential expression results from RNA sequencing of 7 PM and 7 DM (5 anti-Jo1 autoantibody positive), 5 IBM and 5 control whole blood samples. Columns are IPA defined canonical pathway, −log(p-value) for over-representation of dysregulated molecules in the pathway (> 1.3 is considered significant), ratio of dysregulated molecules to total molecules in pathway, activation score (z-score > 2 is significant predicted activation, <− 2 is significant predicted inhibition, not determined (ND) when IPA algorithm unable to generate a score) and a list of dysregulated molecules in the pathway
Genes (5): SULT1A2, PER1, KLK5, EGFR, SOCS1
